Paper: PMC11179573
Gene lists read by software from the paper's tables and supplementary files (Rummagene). Names were converted to human gene symbols, whatever the organism studied; row order is not kept.

Column: mmc1.xlsx-Table_S4-Unnamed_2
Genes (73): MATN4, CCDC80, THBS4, MAP2K4, SLITRK5, MLN, ACAN, IGF1, COL28A1, LRRC4C, HAPLN1, IGFALS, CDON, ITIH3, HSPG2, BPIFA2, POSTN, OLFM2, FLRT2, CD248, CBLN4, DLK1, SCARF2, MRC2, ANOS1, COL9A1, EHMT2, HSPB6, IL11RA, CD93, PXDN, DCLK1, RET, MXRA8, CA6, CDH5, COLEC12, ANTXR2, PPIC, ANGPTL1, TNXB, ROBO2, LUM, EMILIN3, LRRC15, CRABP2, DEPP1, MDGA2, SCIN, ROR1, PMEL, COMP, NTRK2, LEP, IGDCC4, GNLY, COL6A3, IL33R, CNTN5, LYVE1, FAP, ANTXR1, C1QTNF3, SMOC2, COL15A1, SFRP4, PTK7, DPT, CILP2, MFAP2, NELL2, THBS3, COL6A1
